Paper: PMC12096689
Source: Rummagene, which extracts columns of genes from supplementary tables. Genes are given as human symbols even where the study used another organism, and not in the table's order.

Column: 12985_2025_2769_MOESM1_ESM.pdf-0-Gene
Genes (12): MX2, IFIT2, STAT1, OAS1, CXCL8, RSAD2, TNF, CXCL10, ISG15, EGR4, OAS2, ACOD1

Column: 12985_2025_2769_MOESM1_ESM.pdf-1-Unnamed_0
Genes (6): CHRM2, CENPF, CCNA2, TOP2A, CCNB2, BUB1B

Column: 12985_2025_2769_MOESM7_ESM.pdf-0-Gene
Genes (20): IFIT2, CENPF, OAS1, CXCL10, TNF, CXCL8, EGR4, MX2, STAT1, OAS2, TOP2A, CHRM2, RSAD2, IL1B, IFNB1, CCNA2, ACOD1, BUB1B, CCNB2, ISG15
